Paper: PMC12442109
Source: Rummagene, which extracts columns of genes from supplementary tables. Genes are given as human symbols even where the study used another organism, and not in the table's order.

Column: can-24-3894_supplementary_table_1_suppst1.xlsx-CRISPRa_sgRNAs-Gene
Genes (67): ANAPC11 ARL4D ARL6IP5 ATP5MC1 ATP6V0B B2M CA4 CALM2 CENPV CKLF CNIH4 COPRS COX20 CPE CRABP2 CYB5A DBI DESI2 DST ECI1 FABP6 GLRX5 GSG1 GSTP1 HES6 HSPB1 JPT1 KCNMA1 LAPTM4A LAPTM4B MACROD1 MRPL55 MZT2B NBEAL1 NDUFS5 NENF NEUROG1 NME1 NPTX1 NPW NRL OLFM1 POLE4 POMP PRDX1 PRDX4 PRDX6 PRELID1 PSMA7 PSMB3 RPRM SERF2 SLC38A5 SNRPB SOD1 SRM SRSF9 STMN1 TAGLN2 TIMP3 TUBA1B TUBA1C TXNL4A UBE2S UCHL1 UQCC2 YBX1

Column: can-24-3894_supplementary_table_3_suppst3.xlsx-DEG_Top100-GENE
Genes (192): ANKRD36 ANKRD36C APOE ARF4 ARHGAP18 ARL6IP5 ARPC1B ARPC2 ATP5MC2 BASP1 BLOC1S1 C3 CALM1 CCDC102B CCDC81 CCNI CD63 CD99 CDH18 CDKN2C CENPF CHGB CLU CNTLN COL27A1 CORO1A COTL1 COX5A COX6A1 COXFA4 COXFA4L2 CPE CPLX3 CPNE6 CPNE8 CRABP2 CRYAB CSRP2 CTHRC1 DBI DDIT4 DEFB1 DNAJA3 DOK6 DPYD EEF1A2 EIF3F EIF3K EIF4A2 ELAVL2 ENAH EPHB6 ERICH3 FAU FBLN1 FBXO32 FTH1 GABRG2 GPR155 H4C3 HEXB HIGD2A HNRNPH1 HOMER2 ID1 IGF1 IGFBP5 ISOC1 ITM2B KCNC2 KCNIP4 KCNK12 KIF5C KLHDC8A KNOP1 L1TD1 LIMA1 LRBA LRRC75A LRRIQ1 LTBP1 MAB21L1 MAB21L2 MFAP4 MGP MIF MMD MORF4L2 MRPL11 MT-ATP6 MT-ATP8 MT-CO1 MT-CO2 MT-CO3 MT-CYB MT-ND2 MT-ND3 MT-ND4 MT-ND4L MT-ND5 MYOT NBEAL1 NCAM1 NDFIP2 NDUFA6 NDUFC2 NEFM NES NFE2L2 NFIA NOL4 NPAS1 NRL NRN1 NRXN1 NTN5 OLFM3 PALMD PAPPA2 PCDH17 PCP4 PDLIM3 PDLIM7 PEG10 PERP PFN1 PHACTR2 PHYHIPL PIK3R1 PPP1R16A PRPH PSENEN PSMB5 PSMB6 PSME2 PTGR3 RALYL RAMP1 RAP1B RASGEF1B RBFOX2 RBM3 RGS10 RNF130 ROBO3 RPL13A RPL36A RPS10 RPS21 RPS29 RPSA2 S100A6 SAMD11 SAT1 SDHB SEC11C SEZ6 SLC13A4 SLC38A2 SLC39A10 SLC8A1 SMYD3 SORBS2 SOX6 SPATS2L SPON2 SQLE SSBP4 SYNE2 TAC1 TAF10 TIMP2 TIMP3 TMEM233 TMSB4X TNIK TNNI1 TPD52 TPH1 TSHZ1 TTR TUBB2A TULP1 UBB VCAN VIM WASHC5 WDR13 WFIKKN2 ZNF704 ZNF804A ZNF90

Column: can-24-3894_supplementary_table_3_suppst3.xlsx-DEG_All-GENE
Genes (577): A1BG AANAT ACBD3 ACLY ACTG1 ACTR3 AHCY AIPL1 AKR1B1 ALDH1A3 ALX1 ANK2 ANKRD36 ANKRD36C ANXA5 AOPEP AP1S2 AP2M1 APC APLP2 APOE APP ARF4 ARHGAP18 ARHGDIG ARL1 ARL2BP ARL6IP1 ARL6IP5 ARMC1 ARMCX1 ARMCX3 ARPC1B ARPC2 ARPC4 ARPP19 ASAH1 ASPM ASXL3 ATAD1 ATAD5 ATF4 ATF5 ATIC ATP2B4 ATP2C1 ATP5F1E ATP5MC1 ATP5MC2 ATP5ME ATP5MJ ATP5MK ATP6V0D1 ATP6V0E2 ATP6V1B2 ATP6V1E1 BARHL1 BASP1 BCL7A BGN BIRC5 BLOC1S1 BLOC1S6 BNIP3L BSG BTBD8 BTG3 C11orf96 C1QTNF4 C1orf122 C3 C5orf24 CALM1 CALM3 CALU CAMK4 CAMLG CAPNS1 CARMIL1 CASP3 CCDC102B CCDC81 CCNC CCNG2 CCNI CD44 CD63 CD99 CDH18 CDH2 CDH24 CDKN2C CELF4 CENPF CFL2 CHCHD5 CHGB CHPF CIB1 CIRBP CISD2 CLU CMPK1 CNRIP1 CNTLN CNTNAP2 COL27A1 COPA COPB1 COPS8 CORO1A COTL1 COX5A COX6A1 COX7A2L COXFA4 COXFA4L2 CPE CPLX3 CPNE6 CPNE8 CRABP2 CRTAC1 CRX CRYAB CSRP2 CTHRC1 DBI DDIT4 DDX21 DEAF1 DEFB1 DNAJA3 DNAJB1 DNAJB9 DOK6 DPP6 DPYD DSTN DUSP26 EEF1A2 EEF2 EFNB3 EIF1AX EIF3E EIF3F EIF3H EIF3I EIF3K EIF4A2 EIF4G2 ELAVL2 ELOB EN1 ENAH ENOPH1 EPHB6 EPS8 ERBB4 ERH ERICH3 ERN1 EWSR1 EYS EZR FAM177A1 FAM184A FARP1 FAU FBLN1 FBXO32 FGF13 FH FLOT1 FOXF1 FRMD4B FST FSTL5 FTH1 GABARAPL2 GABBR2 GABRA5 GABRB3 GABRG2 GADD45G GATD3 GNB1 GNB2 GNB3 GNGT1 GOLGA2 GOLT1B GOPC GPR155 GRINA GSTP1 GSTZ1 GUK1 H2AZ1 H4C3 HAGHL HERPUD1 HES6 HEXB HIGD2A HLX HMGN2 HMOX2 HNRNPH1 HOMER2 HRK HSBP1 HSP90AA1 HSPA1B HSPH1 HTRA1 ID1 ID3 IFI27L2 IFRD1 IGF1 IGFBP2 IGFBP5 INA INHBB INSM1 IRS1 ISOC1 ITM2B JUN KCNC2 KCNE5 KCNIP4 KCNK12 KDELR2 KIF1A KIF1B KIF5B KIF5C KLHDC8A KNOP1 L1TD1 LAMTOR5 LAPTM4B LDHA LHX8 LIMA1 LIMCH1 LRBA LRRC75A LRRIQ1 LTBP1 LURAP1L LYPD2 LYRM4 MAB21L1 MAB21L2 MAP1LC3B MAP2 MAP3K13 MBNL1 MBOAT2 METAP2 MFAP2 MFAP4 MGP MICOS10 MID1 MIF MLF2 MMD MMP24OS MORF4L2 MPC1 MPC2 MPG MRC2 MRPL11 MRPS15 MSMO1 MSX1 MT-ATP6 MT-ATP8 MT-CO1 MT-CO2 MT-CO3 MT-CYB MT-ND2 MT-ND3 MT-ND4 MT-ND4L MT-ND5 MT1X MT2A MTDH MTHFD2 MTPN MYO10 MYOT MZT1 NABP2 NALF1 NANOS1 NAPA NBEAL1 NCAM1 NDFIP2 NDUFA6 NDUFB1 NDUFC2 NEDD4L NEFH NEFM NENF NES NEUROD1 NFE2L2 NFIA NFIC NFYB NOAZFP NOL4 NPAS1 NPB NPW NR2F6 NRCAM NRL NRN1 NRP2 NRXN1 NSMCE2 NTN5 NUBP2 NUDT1 NXPH4 OLFM3 OSBPL8 P4HB PAFAH1B3 PALMD PAPPA2 PBX1 PCBP2 PCDH17 PCK2 PCMT1 PCOLCE2 PCP4 PDCD5 PDHA1 PDIA2 PDIA3 PDLIM3 PDLIM7 PEG10 PERP PEX2 PEX5L PFN1 PGRMC2 PHACTR2 PHYHIPL PICALM PIK3R1 PITX1 PJA2 PKIA PKM PLAGL1 PLPP5 PLSCR2 PMEPA1 PNMA3 PPP1CC PPP1R14A PPP1R16A PPP2CA PPP2CB PRAF2 PRAME PRDX1 PRELID3B PRP4K PRPF6 PRPH PSENEN PSMB5 PSMB6 PSME1 PSME2 PTGR3 PTMA PTMS PTN PTP4A1 PTPN13 PTPRZ1 RAB18 RAB6A RALYL RAMAC RAMP1 RAP1B RASGEF1B RBFOX2 RBFOX3 RBM3 RCOR2 RGS10 RGS20 RHOB RHOBTB3 RNF130 RNH1 ROBO3 RPL11 RPL13A RPL17 RPL19 RPL21 RPL3 RPL36 RPL36A RPL36AL RPL37A RPL38 RPL39 RPL7 RPLP0 RPRM RPRML RPS10 RPS11 RPS18 RPS2 RPS21 RPS27 RPS28 RPS29 RPSA2 RSL24D1 RSRC2 RTN1 S100A6 SAMD11 SAR1A SAT1 SCAMP2 SCARB2 SCOC SCP2 SDC2 SDF2L1 SDHB SEC11A SEC11C SEC23A SEC31A SEC61G SEC63 SELENOS SELENOT SEPTIN6 SERINC1 SEZ6 SIAH1 SLC13A4 SLC17A6 SLC1A7 SLC25A4 SLC38A2 SLC39A10 SLC8A1 SMAD9 SMAP1 SMARCA2 SMIM14 SMYD3 SORBS2 SOX6 SOX7 SPATA20 SPATS2L SPON2 SQLE SQSTM1 SRP19 SRP54 SRP9 SRPRB SRSF3 SSBP4 SSR1 ST18 ST8SIA1 STAU2 STMN1 STMN3 STRADB STRAP SVIP SYAP1 SYNE1 SYNE2 TAC1 TAF10 TCEA1 TCEAL9 TCF25 TDRP TERF2IP TET1 TGFBI TIMM13 TIMM17A TIMP1 TIMP2 TIMP3 TLCD3B TMED2 TMED9 TMEM106B TMEM14B TMEM14C TMEM233 TMEM70 TMSB4X TNIK TNNI1 TOMM5 TPD52 TPH1 TPM4 TPT1 TRAM1 TRIM37 TRMT9B TSC22D1 TSHZ1 TSNAX TSPAN4 TSPAN7 TTC3 TTR TUBA1C TUBA4A TUBB2A TULP1 UBB UBE2D1 UBE2E1 UBE2E2 UBE2L3 UBQLN1 UBXN4 UFL1 UFM1 UQCRB UQCRQ VCAN VDAC1 VIM WASHC5 WDR13 WDR45B WFIKKN2 XBP1 XRCC4 YWHAH ZBTB20 ZFAND5 ZHX1 ZNF704 ZNF804A ZNF90 ZYX
